Paper: PMC11680876
Gene lists read by software from the paper's tables and supplementary files (Rummagene). Names were converted to human gene symbols, whatever the organism studied; row order is not kept.

Column: 41598_2024_81503_MOESM6_ESM.xlsx-Table_S7-Table_S7_TNBC_tumour_stemness-related_genes
Genes (303): CENPU, CAPN8, HMGCS1, MSMO1, MACC1, HACD3, CD44, FAR2, MT-CO1, AACS, SLC25A5, DBF4, TMEM106B, APOD, ERBB2, SLC26A3, FABP7, ANKRD30A, SMIM14, CAPN2, LIFR, CLTB, NUDT9, MPV17L, KRT7, PAK1IP1, CLU, SOX2, ALDH3B2, CDK1, ECT2, PIP, CCDC47, HAAO, SCP2, SELENOS, ALDH1A3, MT-CO2, ZNF652, ATOSA, ZNF292, S100P, RND3, LONP2, NUDT1, AKR1D1, ALOX15B, ECI2, NUCKS1, CLPSL1, DHRS2, OPN3, HMMR, NUSAP1, TCN1, SPINK8, ARPC1A, ZNF626, ETFA, LSM5, AZGP1, GSTM5, GPRC5A, SLC38A1, ANKRD36C, SEMA3C, CHCHD2, GATA3, ACTB, DBI, COXFA4L2, ATP5MC3, FKBP5, SMC2, CYB5A, RHOB, RPA3, ZNF518B, HNRNPA2B1, IRX3, SAR1B, EGLN3, MKI67, GATAD1, MCM7, TUBA1B, HSPA2, CDC42EP5, AKR1C2, EMP2, PKIB, TXNIP, SLC12A2, GULP1, IDI1, MT-ND2, REEP6, TES, TPT1, SRD5A3, EZR, TOP2A, PTTG1, SERP1, RAB11FIP1, MYL12A, HILPDA, LMAN2, PCLAF, ACSM1, MT-CYB, REEP5, RRBP1, TPM4, IL33R, SRI, LGALS3, ARFGEF3, MCCC2, BIRC5, MYBPC1, CLDN4, MPC2, ANXA3, FAM3C, ACADM, SEM1, AGR2, LMO7, USP53, SYTL2, SCGB3A1, NPNT, AKAP13, STEAP4, NQO1, FTL, AQP3, ZKSCAN1, MYC, ITGA2, GOLGB1, FMO5, PON3, CALM3, FTH1, ERO1B, ZG16B, SORD, ACSL1, SERHL2, ERO1A, CCDC57, CALM1, TFAP2B, SCD, HMGB2, MGLL, NR2F2, FDPS, FASN, BNIP3L, H2AZ2, PCNA, ZNHIT1, TPX2, CENPF, HSD17B11, BEX3, KLF4, UGT2B11, CKAP2, ZFP36L1, ACP6, SELENBP1, TUBB4B, TNFRSF12A, CLDN8, ATP5MF, MLEC, TUT7, DUT, ABCC11, CDKN3, HMGCS2, ATAD2, GCHFR, MRFAP1, ATP2B1, IGFBP5, GCC2, MYOM2, RHOBTB3, PGC, ALDH6A1, FOXA1, RAC1, FAM111B, ALDH1A1, GUSB, PROM1, ASNS, GGCT, BZW1, EEF1A2, BAIAP2L1, ASPM, MYCBP2, DCXR, DSTN, TMC5, KPNA2, SELENOW, FSIP2, XBP1, TFF3, KRT18, EPCAM, KNL1, H2AJ, FDFT1, UGT2B28, ANLN, IQGAP2, TMSB4X, CD24, MUCL1, ATP6V0E1, TCIM, FADS2, CROT, AP1S1, MYL12B, DNAJC15, KYNU, LIMCH1, DHRS4, NAMPT, KRT19, DUSP6, ALDH2, ALCAM, POU5F1, KIF20B, MUC1, HINT1, BRI3BP, LMTK3, PSCA, CD63, PMEPA1, SPTSSB, TSPAN8, TTC21A, SELENOP, AR, HSPB1, INHBB, NAAA, APLP2, CLDN1, SERF2, TSPAN13, LDLR, PXMP4, DUS1L, AKR1B15, BLVRB, SH3BGRL3, NUDT4, ELOVL5, BRI3, PEG10, MGST1, S100A10, CENPE, TMPO, KCNK1, SLC22A3, AHNAK, MS4A7, TSC22D1, BRCA2, PIK3R1, TSPAN15, ANXA2, CD9, HPGD, EBP, TK1, CCNA2, SMC4, ABHD11, H2AZ1, MYL6, HMGB1, CCNB1, TMBIM6, SRD5A1, MAL2, AFF3, SC5D, MARCKS

Column: 41598_2024_81503_MOESM7_ESM.xlsx-Table_S8-Table_S8_diff_gene_survival
Genes (288): CD40LG, CCL2, MAGEA3, CRYBB1, CDC42EP3, NOP10, BLVRB, BCL2L13, COL13A1, ADAMTS10, GRWD1, NCAPD2, GATA3, SERF2, CEP15, FERMT3, NHEJ1, FABP7, ATMIN, CREBZF, MAGEA10, NTAN1, MAFK, KERA, LUC7L2, SMC4, ADGRD1, CKAP2, CITED2, DPH3, CENPE, COL11A2, ARHGEF39, GRIN2B, FAP, IL10RA, DCAF8L1, LURAP1L, ASIC5, CHST13, RHOBTB3, AGTRAP, CEP152, PAXX, NCEH1, ECT2, CSAG1, BTBD10, KHDC4, NCAPD3, MAGEC1, NKAIN2, IFI16, CENPF, GZMA, GLB1L2, C2, B2M, MXI1, ADD1, ADAMTS16, KRT19, MMP2, CRYBA2, APIP, MRPL48, KLHL30, JTB, FOLR2, CFI, CASTOR1, KANSL1L, GPR174, LPAR5, C1orf198, MAGEA2, KIF25, DYNLL2, SDC1, AMIGO2, ASAH2, AP2S1, MX1, HARBI1, ARHGAP30, GRN, KAZALD1, MN1, GALNT14, MPV17L2, CHD1L, NPC2, BEST4, GSX2, CLDN11, MPP1, MAGEB1, GTF2H5, MT1A, GNB2, CYB5B, IGFLR1, KRABD2, IKZF1, LHX8, DOCK2, TUBB4B, FCER1G, MS4A4A, SPINT1, GNA15, DNAJC1, IHH, KBTBD11, CTAG1A, CSF1R, CALD1, DUSP15, LBX2, ACOT1, NPC1L1, IGFBP7, HSD11B2, ACTB, MAGEE1, CORT, CD3D, FCGR1A, SLC12A2, ETV1, CTAG1B, L3HYPDH, DLX3, AP1S1, PGP, C3AR1, NCKAP1L, MAGEB6, HGF, ABHD14B, LENG8, CNTN6, LDLRAD2, FUCA1, LILRB2, GPR82, AFF3, EHD2, CD37, CYFIP1, LY86, ATAD2, KIF20B, CD180, FZD2, ADORA2B, CCL8, TOP2A, FADS2, SGO2, HAVCR2, TPX2, BSND, TNFRSF12A, H2BC3, CPE, FAM169A, C1QA, KLHL17, IRX5, DEXI, CSPG5, ADGRD2, CHIC2, C1QC, LGALS3, DIS3L, C1QB, CPB1, CH25H, MX2, WASHC2C, HSD3B7, CD8A, DENND1C, CTNNA2, NUBP1, CD38, COX10, DBF4, CCR5, LCP2, GLRX5, CCDC42, OAS1, APOA2, CD14, CMKLR1, MSR1, CORO1A, ARHGDIB, HTR2B, DDX17, DSE, ADAT1, C1QTNF1, VMA22, P4HA1, CCDC102B, F13A1, COLEC10, CHML, LYRM1, CCDC3, LRRC2, CACNA1E, CGREF1, MAGEA4, GRAMD1B, ENTREP1, NR2F1, GNAI2, SAR1B, CCND2, IL2RG, DNAI1, CKMT2, MAGEA6, MEST, LYVE1, CYP2C8, NXT2, GZMB, MEIS3, NUDT6, COMMD9, CTNNBIP1, MAGEA11, COL5A2, MAGEA12, MMD, ALDH1A1, AK2, CASD1, CAMK2N1, DOK3, CCIN, FKBP11, ATP6V1G3, NCR3LG1, NAT1, CCAR1, BLOC1S4, GRPEL1, CETN1, FREM1, IGF2BP2, CCR2, C11orf21, KCNMA1, RRBP1, LTB, LPAR3, CMTM3, LMO7, NCF4, FRG2B, C1QTNF7, ACP2, CLCA1, MAN2B1, CD163, GBP1, CCDC152, RAD51AP1, CDA, NDST3, BMP8B, NDUFB10, CD53, CXCR3, CLTC, ASPM, NAA60, MYL12A, APBB1IP, ISCA2, NMI
